Paper: PMC9446157
Source: Rummagene, which extracts columns of genes from supplementary tables. Genes are given as human symbols even where the study used another organism, and not in the table's order.

Column: etat-03-100294.nxml--Unnamed_0
Caption: the control of the regulation of the TRP cation channels in intracellular Ca2+ concentration (**Table 1**)  TRP channels and their functions in different cancersTRPCTRPC3Breast cancerTRPC5TRPC6Oesophageal cancerTRPVTRPV4TRPV6TRPMTRPM4TRPM7
Genes (7): TRPC6, TRPV6, TRPM4, TRPV4, TRPM7, TRPC3, TRPC5
